Source: Rummagene, which extracts columns of genes from supplementary tables. Genes are given as human symbols even where the study used another organism, and not in the table's order.

Genes (20): CST1, CIDEC, SLC24A2, ADIPOQ, AQP7, SCARA5, PLIN4, MMP1, IBSP, GPD1, MMP11, COL10A1, PLIN1, COL11A1, PLPP4, MMP13, TRARG1, COMP, ADH1B, FABP4
Column: 1732176.f1.doc-0-mRNA
Caption: Supplementary Table 1: top 10 upregulation and downregulation DEmRNAs in BRCA. Supplementary Table 2: top 10 upregulation and downregulation DEmiRNAs in BRCA. Supplementary Table 3: top 10 upregulation and downregulation DEcircRNAs in BRCA. Supplementary Table 4: interaction between circRNA and miRNA in the ceRNA network. Supplementary Table 5: interaction between miRNA and mRNA in the ceRNA network  Click here for additional data file

Genes (13): SOX11, CCNE1, SDC1, ANLN, CBX2, KPNA2, IRS2, EZR, CCND2, DSC3, TPD52, ZNF367, CEP55
Column: CMMM2021-1732176.nxml--Name
Caption: 48 miRNA-mRNA pairs with a strong negative correlation (r < −0.3, P < 0.001) (**Table 2**)  Correlation analysis of the relationship between miRNA and mRNAZEB2CEP55QKICLSPNHMGA1CHEK1CDC25ACCNE1ANLNTPD52E2F7ZNF367TPM3CBX2RTKNDLC1RBMS3ID4STAT5ALMNB1YAP1HGFCDCA4AP1S1EZRSNCAABRACLMCOLN2USP53ABHD17CGAS1ENTPD7ARID5B

Genes (33): GAS1, EZR, TPM3, MCOLN2, RTKN, AP1S1, DLC1, ID4, ABRACL, CBX2, ABHD17C, CCNE1, ZNF367, LMNB1, SNCA, CDCA4, CDC25A, HGF, HMGA1, E2F7, CHEK1, YAP1, QKI, TPD52, CEP55, ZEB2, USP53, ENTPD7, RBMS3, STAT5A, ARID5B, CLSPN, ANLN
Column: CMMM2021-1732176.nxml--mRNA

Paper: PMC8712159
